Gene lists read by software from the paper's tables and supplementary files (Rummagene). Names were converted to human gene symbols, whatever the organism studied; row order is not kept.

Genes (95): A2M, ACTN1, ADM, AKAP12, ANGPTL4, ANXA1, ANXA2, APOE, ASNS, ATF3, BNIP3, BNIP3L, C1R, C1S, C3, CA9, CD44, CDKN1A, CHI3L1, CLIC1, CLIC4, CTSB, DDIT3, DNAJB9, EFEMP1, EGLN3, EMP1, EMP3, ENO2, EPAS1, ERO1A, FN1, FTL, GBE1, GDF15, GFPT2, GJA1, GOLT1B, GSN, HERPUD1, HILPDA, HSPA5, HSPA9, IFITM3, IGFBP3, IGFBP7, INSIG2, LDHA, LGALS1, LGALS3, MGP, MGST1, MT1E, MT1X, MT2A, NAMPT, NDRG1, NNMT, NPC2, NRN1, P4HA1, PFKP, PGK1, PLOD2, PLP2, PPP1R15A, PRDX6, RCAN1, RPL21, S100A10, S100A11, S100A16, SERPINA3, SERPINE1, SERPING1, SERTAD1, SLC2A1, SLC2A3, SLC39A14, SLC6A6, SOD2, SPP1, SQSTM1, TAGLN2, TCIM, TIMP1, TNFRSF1A, TRAM1, TRIB3, TUBA1C, UFM1, VIM, WARS1, WWTR1, XPOT
Column: 40478_2024_1837_MOESM2_ESM.xlsx-Table_S1-Tabls_S1_Gene_signatures_used_for_single-cell_and_spatial_transcriptomic_analysis

Genes (40): AGT, ANXA5, AQP4, ASAH1, ATP1A2, ATP1B2, BCAN, CLU, CST3, DBI, EDNRB, F3, FABP7, GATM, GFAP, GPM6B, HEPN1, HEY1, HOPX, MLC1, MT3, NDRG2, PCDHGC3, PLPP3, PLTP, PMP2, PMP22, PON2, PRCP, PTPRZ1, RAB31, RAMP1, S100A16, S100B, SLC1A3, SPARC, SPARCL1, TMT1B, TSPAN7, TTYH1
Column: 40478_2024_1837_MOESM2_ESM.xlsx-Table_S1-Unnamed_1

Genes (49): ALCAM, APOD, BCAN, BCAS1, CA10, CADM2, CNP, CNTN1, DBI, EPB41L2, FABP5, FGF12, FIBIN, FXYD6, GPM6B, GPR17, GPR37L1, LHFPL3, LIMA1, LMF1, NEU4, NKAIN4, NLGN3, OLIG1, OMG, P2RX7, PACC1, PCDHGC3, PGRMC1, PHYHIPL, PLAAT1, PLLP, PLP1, PLPPR1, PMP2, PSAT1, PTPRZ1, RAB31, RNF13, RTKN, SCD5, SCRG1, SERINC5, SIRT2, THY1, TNR, TNS3, TTYH1, VCAN
Column: 40478_2024_1837_MOESM2_ESM.xlsx-Table_S1-Unnamed_2

Genes (86): ABAT, ADGRG1, AMOTL2, ASCL1, ATP1B1, BCAN, BEX1, BLCAP, BTG2, CD200, CD24, CEP170, CHD7, CRABP1, DBN1, DCX, DDAH2, DLL1, DLL3, DLX5, DPYSL3, DPYSL5, DYNC1I1, ELAVL4, ELMO1, ENO2, ETV1, FNBP1L, FXYD6, GLCCI1, GNG3, GRIK2, HES6, HIP1, IGFBPL1, JPT1, KIF5A, KIF5C, LBH, LMF1, LRRN1, MAP1B, MAP2, MARCKSL1, MEST, MLLT11, MYT1, NDRG4, NEU4, NFIB, NFIX, NPC1, NPPA, NREP, NSG1, NSG2, NXPH1, OLIG1, PAK3, PCBP4, PFN2, PKIA, PTPRS, RBFOX2, RND3, SCG3, SEPTIN3, SERINC5, SEZ6, SEZ6L, SHD, SNAP25, SOX11, SOX4, STMN1, STMN2, STMN4, TAGLN3, TCF12, TCF4, TNR, TSPAN13, TUBA1A, TUBB2A, TUBB3, UCHL1
Column: 40478_2024_1837_MOESM2_ESM.xlsx-Table_S1-Unnamed_3

Genes (74): ANP32E, ARHGAP11A, ARL6IP1, ASF1B, AURKA, AURKB, BUB1, BUB1B, CCNA2, CCNB1, CCNB2, CCNE2, CDC20, CDC25B, CDC45, CDCA3, CDCA5, CDCA8, CENPF, CENPK, CENPM, CENPU, CKAP2, CKAP2L, CKS1B, DUT, ECT2, FEN1, FOXM1, GINS2, GMNN, GPSM2, H2AZ1, H4C3, HMGB3, KIF11, KIF20A, KIF2C, KIF4A, KIFC1, KNSTRN, KPNA2, MCM2, MCM3, MCM4, MCM7, MELK, MXD3, MZT1, NCAPD2, OIP5, PCLAF, PCNA, PKMYT1, PLK1, PSRC1, RACGAP1, RAD51AP1, RANGAP1, REEP4, RNASEH2A, RRM1, RRM2, SMC4, SPAG5, TACC3, TK1, TMEM106C, TMPO, TROAP, TTK, TUBA1C, TUBB4B, ZWINT
Column: 40478_2024_1837_MOESM2_ESM.xlsx-Table_S1-Unnamed_4

Genes (54): AFMID, ASCL1, AZGP1, BAZ2B, BOC, C6orf62, CAMK2N1, CCL5, CCND2, CD24, CHD7, CORO1C, EEF1A1, EGFR, EIF4B, EVI2A, FBLIM1, FBXO27, H3-3B, HAPLN1, HNRNPH1, HNRNPL, LRTOMT, LYZ, MBOAT1, NEK5, NELL2, NFIB, OPHN1, ORC6, PABPC1, POU5F1, PTMA, PTPRS, QPCTL, RAB42, RBM6, SET, SOX11, SOX2, SOX4, SPDYE1, SPDYE5, SPHKAP, SRGAP2C, STMN2, TATDN3, TCF4, TFDP2, TIPE1, TOX3, TRA2A, ZBTB8A, ZNF793
Column: 40478_2024_1837_MOESM2_ESM.xlsx-Table_S1-Unnamed_5

Genes (65): ABCA1, ACSL6, ADCYAP1R1, AGT, ALDOC, APOE, ARHGEF26, ATF3, ATP13A4, ATP1B2, BTG2, CASTOR1, CBS, CDC42EP4, CLU, CPE, CST3, DKK3, DOK5, DTNA, EDNRB, EEPD1, EZR, F3, FOS, FOSB, GABRB1, GLUL, HEPACAM, HSPB8, ID1, ID4, IL33, JUN, JUNB, LCAT, LHFPL6, LIX1, LRIG1, MLC1, NDRG2, NHSL1, NOG, NRP1, NTRK2, PER1, PFKFB3, PLTP, PON2, PRRT2, RFX4, RGMA, SCG3, SLC1A2, SLC1A3, SORL1, SOX9, SPARCL1, TBC1D10A, TIMP3, TPCN1, TRIL, ZFP36, ZFP36L1, ZFP36L2
Column: 40478_2024_1837_MOESM2_ESM.xlsx-Table_S1-Unnamed_6

Genes (35): APOD, ATCAY, BIN1, CNP, CSPG4, DLL3, EBP, FA2H, GPR17, GRIA4, LHFPL3, LIMA1, LIMS2, LRRN1, MARCKSL1, MYT1, NEU4, NME1, NXPH1, OLIG1, OLIG2, OMG, OPCML, PHLDB1, RAB33A, RTKN, SERINC5, SGK1, SHISA4, SIRT2, SLC1A1, SNX22, SOX8, TMEFF2, ZDHHC9
Column: 40478_2024_1837_MOESM2_ESM.xlsx-Table_S1-Unnamed_7

Genes (60): ACSS3, ANXA2, AP2M1, B2M, BST2, C1QB, CD151, CD63, CHGA, CLPTM1L, COX7A1, CXCL10, DAG1, DNAJC6, EGFR, EIF1, FBXL16, GAP43, GBP1, GLDC, GNG5, H3-3B, HAMP, HINT1, HLA-B, HLA-C, HLA-E, HOPX, HTRA1, ID3, IFI27, IFITM3, IL1RAP, ISG15, ITGAV, KCNIP1, LANCL2, LOXL2, LPL, MDK, METRN, OXTR, PGAM1, PLAAT4, PSPH, PTN, PTPRZ1, S100A10, S100A16, S100A8, SELENON, SERPING1, SPP1, SPRED1, SRGN, TAP1, TFRC, TUBB2B, TUBB6, TXNIP
Column: 40478_2024_1837_MOESM2_ESM.xlsx-Table_S1-Unnamed_10

Genes (21): APLNR, AZGP1, C3, CCDC127, CCL3, CCL4, CCL4L2, CD74, CRYAB, EFEMP1, FTL, HLA-DPA1, HLA-DRA, HLA-DRB1, HSPA6, IGFBP7, MARCHF6, PDCD6, PTGDS, SDHA, THY1
Column: 40478_2024_1837_MOESM2_ESM.xlsx-Table_S1-Unnamed_11

Genes (44): ARPP19, ATP1A3, ATP1B1, ATP6V1A, ATP6V1G2, BASP1, BEX1, BEX2, CHGB, CRYM, ENC1, HPCA, KCNK1, KLC1, LY6H, MAP2K1, MOAP1, NDRG4, NELL2, NPTN, NSF, NSG2, PLD3, PREPL, PTPRN, RTN1, SERINC1, SNAP25, SNCA, SNCG, STMN2, STXBP1, SYN1, SYN2, SYT1, TMEM130, TMEM59L, TUBB2A, UCHL1, VAMP2, VSNL1, YWHAG, YWHAH, YWHAZ
Column: 40478_2024_1837_MOESM2_ESM.xlsx-Table_S1-Unnamed_12

Genes (23): ANXA5, ATP1B2, CNP, FABP7, FXYD6, G0S2, HLA-A, JUNB, MBP, MEST, MRC2, MT2A, NAPB, NCAN, OLIG1, PFN2, PLIN2, PLP1, PPP3CA, SCD, SDC3, SELENOP, TF
Column: 40478_2024_1837_MOESM2_ESM.xlsx-Table_S1-Unnamed_13

Genes (76): ADAMTS9, ADM, AK5, AKAP12, ANK2, ARL4C, ARRDC3, ATP5MK, ATP6V1E1, BEX3, BNIP3, CA12, CALR, CCL2, CD9, CEBPD, CHPF, COXFA4, DDIT4, ECE1, ENO2, EPAS1, FAIM2, FAM162A, FAM20C, GADD45B, GAPDH, HILPDA, HMOX1, HSP90B1, HSPA1B, HSPA8, HSPB1, HSPH1, IGFBP2, IGFBP5, LDHA, LGALS3, LGALS3BP, LOX, LY6E, MDH1, MLLT11, MT1X, MT3, MXRA7, NDRG1, NUPR1, OAZ1, OLFM1, P4HA1, PFKP, PGK1, PHYHIP, PKM, PLOD2, PPDPF, PRDX2, PXYLP1, PYGL, RAB13, RAMP1, SH3BGRL3, SLC2A1, SLC2A3, SLC3A2, SLC6A6, SMIM3, STMN1, SULF2, TPI1, TRIM9, TUBB4A, VEGFA, VIM, ZNF395
Column: 40478_2024_1837_MOESM2_ESM.xlsx-Table_S1-Unnamed_14

Genes (1292): ABCA1, ABCC3, ABHD5, ABRACL, ACAP1, ACAT1, ACAT2, ACKR3, ACOT7, ACP5, ACSL1, ACSL4, ACTL6A, ACTN1, ACTN4, ACVR1, ACYP1, ADA, ADA2, ADAM19, ADAM8, ADAMDEC1, ADAP1, ADCY3, ADD3, ADGRE2, ADM, ADSS1, AGAP3, AGFG1, AGGF1, AGTPBP1, AGTRAP, AHNAK, AHR, AK4, AKR1C3, AKT1, ALDH1A1, ALDH7A1, ALDOA, ALYREF, ANAPC11, ANG, ANGPTL4, ANKH, ANKRD28, ANKRD36C, ANKRD9, ANLN, ANP32B, ANP32E, ANPEP, ANTXR2, ANXA1, ANXA11, ANXA2, ANXA6, AP1S2, AP2S1, AP3S1, APOBEC3A, APOBEC3B, APOBR, APOL3, APP, AQP9, AREG, ARHGAP10, ARHGAP11A, ARHGAP11B, ARHGAP18, ARHGEF3, ARL2, ARL4A, ARL4C, ARL8B, ARRDC4, ASF1B, ASGR1, ASGR2, ASH2L, ASPH, ASPM, ASRGL1, ATAD2, ATAD5, ATF5, ATG101, ATG3, ATL3, ATOX1, ATP13A3, ATP2A3, ATP6V1A, ATXN1, AURKA, AURKAIP1, AURKB, AVPI1, AZI2, B3GNT7, B4GALT5, BAD, BAG1, BANF1, BARD1, BATF, BAZ1B, BCAT1, BCL11A, BCL2A1, BCL2L11, BCL2L12, BCL3, BCL6, BCL7C, BHLHE40, BIRC3, BIRC5, BLOC1S1, BLVRA, BLVRB, BNIP3, BNIP3L, BOLA3, BRCA1, BRCA2, BRI3BP, BST1, BTBD6, BUB1, BUB1B, BUB3, BZW2, C11orf21, C12orf75, C19orf38, C21orf58, CA2, CACNA2D3, CACNA2D4, CADM1, CALHM6, CALM3, CAMKK2, CAPN2, CAPNS1, CARD16, CARHSP1, CARS2, CASP4, CAST, CATSPER1, CBFB, CBX1, CBX5, CCDC167, CCDC170, CCDC18, CCDC34, CCDC50, CCDC69, CCDC88C, CCL18, CCL20, CCL3L1, CCL4, CCL4L2, CCL7, CCNA2, CCNB1, CCNB2, CCND3, CCNE2, CCNF, CCNY, CCR2, CCT5, CD109, CD151, CD163, CD163L1, CD1C, CD1D, CD1E, CD209, CD300C, CD300E, CD300LF, CD36, CD38, CD44, CD47, CD48, CD52, CD55, CD72, CD82, CD9, CD93, CDA, CDC20, CDC25B, CDC42EP2, CDC42EP3, CDCA2, CDCA3, CDCA4, CDCA5, CDCA8, CDCP1, CDK1, CDK14, CDK5RAP2, CDKN2A, CDKN2C, CDKN2D, CDKN3, CDT1, CDYL, CEACAM4, CEMIP2, CENPA, CENPE, CENPF, CENPH, CENPK, CENPM, CENPN, CENPU, CENPW, CEP152, CEP295, CEP55, CEP57, CEP78, CEP85L, CES1, CETN2, CFD, CFP, CH25H, CHEK1, CHML, CHST13, CHST15, CHTF18, CIB1, CIITA, CIMAP1B, CIP2A, CISD2, CIT, CKAP2, CKAP2L, CKAP4, CKAP5, CKS1B, CKS2, CLEC10A, CLEC12A, CLEC4A, CLEC4C, CLEC4D, CLEC4E, CLEC4F, CLEC5A, CLIC2, CLIC3, CLIP4, CLMN, CLN6, CLN8, CLSPN, CMC2, CNIH4, CNN2, CNTRL, COBLL1, COLEC12, COMMD4, COQ2, CORO1C, COTL1, COX20, COX7A2L, COXFA4L3, CPD, CPPED1, CPT1A, CREB5, CRIP1, CRISPLD2, CRTC3, CSE1L, CSGALNACT2, CST6, CST7, CSTA, CSTB, CTCF, CTNNAL1, CTSL, CTSS, CXADR, CXCL1, CXCL2, CXCL3, CXCL5, CXCR3, CXCR4, CXXC5, CYB561A3, CYB5B, CYFIP2, CYP1B1, CYP27A1, CYP2S1, CYRIA, CYSTM1, CYTIP, DAPK1, DAPP1, DBF4, DCAF12, DCK, DCTN3, DCTPP1, DDX18, DDX39A, DDX60L, DEK, DENND10, DENND1B, DEPDC1, DEPDC1B, DERL3, DGKD, DHFR, DIAPH1, DIAPH3, DICER1, DLGAP5, DMXL2, DNAJB9, DNAJC9, DNASE1L3, DNMT1, DOCK5, DOK2, DONSON, DPEP2, DPYD, DRAM1, DSE, DSTN, DTYMK, DUSP2, DUSP3, DUSP4, DUSP5, DUT, DYNC2I2, E2F8, EAF1, ECE1, ECI1, ECI2, ECM1, EDN1, EDNRB, EFHD2, EGLN3, EGR3, EHD1, EIF4E3, EIF4EBP2, EMILIN2, EMP1, EMP3, ENO1, ENO2, ENOSF1, ENPP2, EPAS1, EREG, ERN1, ERO1A, ERP29, ERRFI1, ESCO2, ESYT2, ETFB, ETV3, EVI2B, EXOSC8, EXOSC9, EZH2, EZR, F13A1, F5, FAABTP, FABP5, FADS1, FAH, FAM107B, FAM111A, FAM111B, FAM117B, FAM20A, FANCA, FANCG, FANCI, FBL, FBP1, FBXL5, FBXO5, FCAR, FCER1A, FCGR2B, FCN1, FDPS, FEN1, FES, FFAR2, FGL2, FGR, FILIP1L, FKBP2, FLNA, FLNB, FLT3, FLVCR2, FN1, FNBP1, FNDC3B, FOLR3, FOSL2, FOXM1, FPR2, FPR3, FRY, FURIN, FUT7, FYN, FYTTD1, G0S2, GALM, GAPT, GAS2L3, GAS7, GBE1, GCA, GCH1, GCHFR, GCLM, GET3, GFER, GFUS, GGCT, GGH, GIMAP7, GINS2, GK, GLE1, GLIPR2, GLO1, GLRX5, GLT1D1, GLTP, GMNN, GMPS, GNA12, GNA15, GNG2, GNS, GPBAR1, GPCPD1, GPI, GPNMB, GPR183, GPR35, GPR65, GPR82, GPS1, GPSM2, GPX3, GRK3, GRK6, GRSF1, GSS, GSTO1, GTSE1, GUK1, GZMB, H1-10, H1-2, H1-3, H1-4, H1-5, H2AC20, H2AX, H2AZ1, H2AZ2, H4C3, HADH, HAL, HAMP, HAT1, HAUS1, HAUS2, HCAR2, HCAR3, HDAC2, HDGF, HEBP2, HELLS, HERC5, HIC1, HIGD1A, HILPDA, HINT1, HINT2, HIPK2, HIRIP3, HIVEP2, HJURP, HK2, HK3, HLA-DOA, HLA-DOB, HLA-DQA1, HLA-DRB5, HLA-F, HMGA1, HMGB2, HMGB3, HMGN2, HMMR, HPCAL1, HPRT1, HRH2, HS3ST1, HS3ST3B1, HSD3B7, HYOU1, ICAM3, ICAM4, ICMT, IDH2, IDH3A, IDO1, IFI27L1, IFI6, IFITM2, IFITM3, IFNAR2, IGF2R, IGFBP4, IGFBP7, IL1A, IL1R1, IL1R2, IL27RA, IL2RA, IL2RG, IL3RA, IL4I1, IL7R, ILF2, IMPDH1, INAFM1, INF2, INPP4A, INSIG1, INSR, IQGAP1, IQGAP2, IQSEC1, IRAK3, IRF1, IRF2BP2, IRF4, IRF7, IRF8, ISG20, ITGA4, ITGA5, ITGAL, ITGB1BP1, ITGB3BP, ITGB8, ITM2C, JAKMIP2, JAML, JARID2, JCHAIN, JPT1, KBTBD11, KCNAB2, KCNE1, KCNE3, KCNJ15, KCNN4, KIAA0513, KIAA1143, KIF11, KIF13A, KIF14, KIF15, KIF20B, KIF22, KIF23, KIF2C, KIF4A, KIFC1, KIFC3, KLF13, KLHL8, KMO, KNL1, KNSTRN, KPNA2, KYNU, LACC1, LAMP5, LAT, LBR, LCP1, LDHA, LDHB, LDLRAD4, LEO1, LFNG, LGALS1, LGALS2, LGALS3, LILRA1, LILRA2, LILRA3, LILRA4, LILRA5, LILRA6, LILRB2, LILRB3, LILRB5, LIMD1, LIMD2, LIN7A, LITAF, LMNA, LMNB1, LMNB2, LPCAT1, LPIN1, LRG1, LRP12, LRRC26, LRRC59, LRRFIP1, LRRK2, LSM3, LSM4, LSM5, LSP1, LTA4H, LTB, LTB4R, LY6E, LYST, LYZ, MACC1, MAD2L1, MAD2L2, MAGOHB, MAN2A2, MAP1A, MAP3K1, MAP3K13, MAP3K20, MAP3K7CL, MAP3K8, MAP4K1, MAPK13, MAPK3, MAPK6, MAPK7, MAPKAPK2, MARCO, MARVELD1, MAZ, MBD2, MBOAT1, MCEMP1, MCM3, MCM4, MCM5, MCM7, MCM8, MCOLN2, MCTP1, MCUB, MCUR1, MDFIC, ME1, MED26, MEFV, MEGF9, MELK, METRNL, MGME1, MGST1, MIS18A, MKI67, MLKL, MMP19, MMP9, MND1, MNDA, MPEG1, MPHOSPH9, MPP1, MPP7, MRC1, MRPL11, MRPL13, MRPL17, MRPL51, MRPS16, MRPS6, MSN, MSRB1, MT1E, MT1F, MT1G, MTMR11, MTMR3, MTPN, MX2, MXD1, MXD3, MXI1, MYBL2, MYCL, MYD88, MYL12A, MYO1G, MYO5A, MZB1, MZT1, MZT2A, MZT2B, N4BP2L1, NAA38, NAA50, NAAA, NACC2, NADK, NAMPT, NAP1L4, NAPRT, NBEAL2, NBPF10, NCAPD2, NCAPD3, NCAPG, NCAPG2, NCAPH, NCEH1, NCF1, NCF2, NCS1, NDC80, NDRG1, NEK2, NENF, NETO2, NFAM1, NFE2, NFE2L3, NFIL3, NFKB1, NFKBID, NHP2, NIBAN1, NIBAN2, NIBAN3, NIN, NKG7, NLRC4, NLRP12, NME1, NOL3, NOPCHAP1, NOTCH2, NQO2, NR1H3, NR3C1, NR4A3, NRGN, NRIP3, NRM, NRP1, NSD2, NT5DC2, NT5E, NUBP2, NUCB2, NUCKS1, NUDCD2, NUDT1, NUDT21, NUF2, NUP214, NUP50, NUPR1, NUS1, NUSAP1, ODC1, OGDH, OGT, OPN3, ORC6, OSBPL8, OSGIN1, OSGIN2, OSTC, OTOA, OXSR1, P2RX1, P2RY1, P2RY14, P4HA1, P4HA2, PACSIN1, PADI4, PAFAH1B3, PAK1, PALLD, PAPSS2, PARP2, PARPBP, PARVB, PAXX, PBK, PCLAF, PCNA, PCNX1, PCOLCE2, PDE4B, PDE8A, PDK1, PDLIM7, PDXK, PDZD11, PFKP, PGAM1, PGD, PHB1, PHF19, PHF21A, PHLDA1, PHPT1, PID1, PIK3CB, PIM2, PIM3, PIMREG, PIN1, PITPNA, PITPNC1, PKIB, PKM, PKMYT1, PKP2, PLA2G7, PLAC8, PLAU, PLAUR, PLBD1, PLEKHA5, PLGRKT, PLIN2, PLK1, PLOD2, PLP2, PLPP3, PLXNC1, PMM1, PMP22, PMVK, POC1A, POLB, POLD2, POLD3, POLDIP2, POLE3, POLE4, POLQ, POP5, POP7, POR, PPA1, PPARG, PPDPF, PPIF, PPM1G, PPM1K, PPP1R14B, PPP2R5A, PRADC1, PRAM1, PRC1, PRDX3, PRELID1, PRIM1, PRKCB, PRKDC, PRMT9, PSIP1, PSMB2, PSMB8, PSMB9, PSMC3, PSMD14, PSME2, PSRC1, PSTPIP1, PSTPIP2, PTCRA, PTGDS, PTGER2, PTK2B, PTPN1, PTPN12, PTPN22, PTPRCAP, PTPRE, PTPRS, PTRHD1, PTTG1, PXMP2, QPCT, QSER1, R3HDM4, RAB11FIP1, RAB13, RAB27A, RAB3D, RAB42, RAB8B, RAC2, RACGAP1, RAD21, RAD51, RAD51AP1, RAD51C, RALA, RALY, RANBP1, RANGAP1, RAP2B, RARA, RASD1, RASGEF1C, RASGRP2, RASSF2, RASSF3, RBBP7, RBP7, RCC1, RDX, RETN, RFC2, RFC4, RFLNB, RGCC, RHEX, RHOF, RHOH, RIPK2, RIPOR2, RMI1, RNASE1, RNASE2, RNASEH2A, RNASEH2B, RND3, RNF144B, RPA1, RPA3, RRAGD, RRAS, RRBP1, RRM1, RRM2, RUBCN, RUNX3, RUVBL2, RXRA, RYBP, S100A10, S100A12, S100A4, S100A6, S100A8, S100A9, S1PR4, SAC3D1, SAE1, SAP30, SASH1, SASS6, SATB1, SCAMP5, SCCPDH, SCD, SCT, SDC2, SDC3, SDC4, SDS, SEC61B, SEC61G, SECTM1, SEL1L3, SELENOP, SELENOS, SELL, SEMA3C, SEMA4A, SEMA6B, SERINC2, SERPINA1, SERPINB1, SERPINB2, SERPINB8, SERPINF1, SESTD1, SGMS2, SGO1, SGO2, SGTB, SH3BGRL3, SH3BP5, SH3PXD2A, SH3PXD2B, SHB, SHCBP1, SHISA5, SIDT1, SIGLEC1, SIK1, SIPA1L1, SIRPB1, SIVA1, SKA2, SKA3, SLAMF7, SLAMF8, SLAMF9, SLC11A1, SLC15A4, SLC16A10, SLC16A6, SLC24A4, SLC25A24, SLC2A1, SLC2A3, SLC2A4RG, SLC2A6, SLC36A1, SLC36A4, SLC37A2, SLC38A1, SLC38A6, SLC39A8, SLC40A1, SLC41A2, SLC43A3, SLC48A1, SLC68A1, SLC6A6, SLC6A8, SLC7A11, SLC7A5, SLCO3A1, SLFN13, SLFN5, SMARCB1, SMARCD3, SMC1A, SMC2, SMC3, SMC4, SMCHD1, SMIM14, SMIM5, SMPD3, SNAI1, SNRK, SNRNP25, SNRNP40, SNRPC, SNRPD1, SNRPD3, SNRPE, SNRPF, SNTB1, SNX10, SOCS3, SOD2, SOX4, SPAG4, SPAG5, SPARC, SPC24, SPC25, SPCS1, SPDL1, SPHK1, SPIB, SPN, SPOPL, SPRY1, SRRT, SSBP3, SSR4, SSRP1, ST14, ST3GAL4, ST6GALNAC4, STAT1, STAT6, STK17B, STK24, STK38, STMN1, STT3B, STXBP2, SULF2, SULT1A1, SUPT16H, SUZ12, SVIL, SVIP, SYTL1, TACC3, TAF15, TAGLN2, TAL1, TALDO1, TAMALIN, TAPBP, TAX1BP3, TBC1D10C, TBC1D2, TBL1X, TCF19, TCF4, TCL1A, TCN2, TDP2, TECR, TES, TESC, TET3, TFDP1, TFPI, TGFBI, TGM2, THBD, THBS1, THEMIS2, TIMM10, TIMP1, TIPRL, TK1, TKT, TLR8, TMEM106C, TMEM140, TMEM141, TMEM154, TMEM158, TMEM160, TMEM167A, TMEM170B, TMEM38B, TMEM71, TMEM8B, TMPO, TMX4, TNFAIP3, TNFAIP6, TNFAIP8, TNFRSF21, TNFSF10, TNFSF13B, TNS1, TOM1, TOP2A, TOPBP1, TPGS2, TPM2, TPRKB, TPST1, TPX2, TRAF4, TREM1, TRIM25, TROAP, TRPS1, TSHZ3, TSPAN13, TSPAN32, TSPAN33, TSPAN4, TSPO, TTF2, TTK, TTYH3, TUBA1C, TUBA4A, TUBB, TUBB4B, TUBB6, TUBG1, TXN, TXNIP, TYMP, TYMS, UBA6, UBASH3B, UBE2C, UBE2D1, UBE2J1, UBE2R2, UBE2S, UBE2T, UBR4, UBR7, UBXN11, UCP2, UGCG, UPP1, UQCC2, UQCC3, UQCRQ, USP1, USP14, USP25, USP3, UTRN, VAMP5, VASP, VAT1, VAV3, VBP1, VCAN, VCL, VDAC3, VDR, VEGFA, VIM, VKORC1, VMP1, VNN1, VNN2, VSTM1, VWA5A, WARS1, WDR76, WEE1, YEATS4, YPEL5, YWHAZ, ZBED11, ZBTB16, ZC3HAV1, ZCRB1, ZDHHC12, ZFAT, ZFP91, ZFYVE16, ZNF281, ZNF331, ZNF438, ZNF516, ZWILCH, ZWINT
Column: 40478_2024_1837_MOESM2_ESM.xlsx-Table_S4-Unnamed_1

Genes (858): AASS, ABCA6, ABCC3, ABCG2, ABHD11, ABHD17C, ACKR2, ACKR3, ACOT11, ACP5, ACSL6, ACSM5, ACSS1, ACTN1, ACY3, ADAM19, ADAM8, ADAMTS2, ADAMTSL2, ADCY3, ADGRG1, ADGRG5, ADGRL1, ADHFE1, ADRB1, ADRB2, ADSS1, AFF3, AGAP5, AGFG1, AHDC1, AHNAK, AIFM2, AK4, AKAP12, AKR1C3, ALCAM, ALDH1L2, ALYREF, AMER2, AMH, AMOT, ANGPTL2, ANGPTL4, ANK1, ANKRD28, ANKRD9, ANPEP, ANTXR2, ANXA1, ANXA2, ANXA6, APBA1, APCDD1, APLP1, APOBR, APOD, AQP9, ARAP3, ARC, AREG, ARHGAP10, ARHGEF3, ARHGEF37, ARL17B, ARL4C, ARL4D, ASGR1, ASIP, ASPM, ASPNAT, ATAD3C, ATP13A3, ATP1B2, ATP2A3, ATP9A, B3GNT8, B4GALT2, B4GALT5, BAMBI, BATF, BATF3, BBS9, BCAR3, BCAS1, BCL3, BDH1, BEX2, BEX5, BHLHE41, BIK, BIRC5, BLM, BLNK, BMPR1A, BNIP3, BST1, C19orf84, CA12, CA8, CABYR, CACNA1A, CACNA1D, CACNA2D4, CACNB4, CADM1, CADM2, CALCR, CAND2, CARD14, CARHSP1, CARNS1, CATSPER1, CATSPERG, CAVIN1, CAVIN3, CCDC102A, CCDC134, CCDC180, CCL18, CCL20, CCL3L1, CCL3L3, CCL4L1, CCL4L2, CCL8, CCR7, CD109, CD151, CD209, CD226, CD300E, CD44, CD52, CD70, CD9, CDA, CDC14B, CDCP1, CDH13, CDK1, CDK14, CDK2AP1, CDKN3, CDYL2, CELSR1, CES1, CFP, CH25H, CHDH, CHI3L1, CHRNA1, CHSY3, CITED1, CLDND2, CLEC4D, CLEC4F, CLEC4G, CLEC5A, CLEC9A, CLIP4, CLMB, CLMN, CLNK, CLSPN, CMTM2, CMTM5, CNDP1, CNTN1, CNTNAP2, COL18A1, COL27A1, COL9A2, COLEC12, COXFA4L3, CPD, CPE, CR1, CRHBP, CRISPLD2, CRYAB, CSF1, CSGALNACT1, CSGALNACT2, CSPG5, CSRP2, CST6, CTSV, CTSW, CTTNBP2, CX3CR1, CXADR, CXCL1, CXCL12, CXCL2, CXCL3, CXXC5, CYP19A1, CYP1B1, CYP27A1, CYSTM1, CYTL1, DAAM2, DACT1, DCN, DDX3Y, DEGS2, DEPTOR, DERL3, DGAT2, DHRS4L2, DHRS9, DIAPH1, DIP2C, DIXDC1, DLL3, DMD, DMXL2, DNAH17, DNASE1L3, DNASE2B, DNM3, DOK5, DPP4, DPYD, DTX3, DUOX1, DUSP15, DUSP8, DYNC2I2, DYSF, E2F1, EBI3, ECE1, ECM1, EDA, EDIL3, EDN1, EDNRB, EEF1A2, EEF1G, EGFL7, EGFR, EGLN3, EGR2, EGR3, EIF1AY, EIF4E3, ELAVL4, EMID1, EMILIN2, EML1, EMP1, EMP3, ENO2, EPAS1, EPB41L5, EPOP, EREG, ERO1A, EXPH5, F2RL1, F3, F5, FABP4, FABP5, FABP7, FAIM2, FAM107B, FAM149A, FAM184B, FAM20C, FAM216A, FAM3B, FAM86B1, FBLN2, FBLN5, FBN2, FBXO2, FCGR2B, FCMR, FCN1, FCRLB, FERMT1, FGD5, FGF12, FGF20, FGR, FHAD1, FLNA, FLNB, FLVCR2, FN1, FN3K, FNDC3B, FOSL2, FOXP2, FPR2, FRRS1, FRY, FURIN, FZD8, G0S2, GALNT13, GAP43, GARNL3, GAS1, GASK1A, GCHFR, GCLM, GEM, GFOD1, GFRA2, GHRL, GLIPR2, GLT1D1, GNAI1, GPHN, GPNMB, GPR146, GPR171, GPR35, GPRASP1, GRIA2, GSTM2, GSTM3, GSTM4, GSTM5, GSTO1, GTF2IRD2B, GTSF1, GUCY1A1, H2AC18, H2BC15, H2BC21, HEBP2, HES6, HILPDA, HIP1R, HIVEP2, HK2, HK3, HMGB3, HOPX, HPGD, HRH1, HS3ST2, HS3ST4, HSD3B7, HTR7, HTRA4, IGF2BP2, IGFBP2, IGFBP3, IGFBP5, IGFLR1, IGSF10, IGSF21, IL18R1, IL1R1, IL1R2, IL2RA, IL3RA, IL7R, INHBA, INKA1, IPCEF1, IQGAP3, IQSEC1, IRAG1, IRAK2, ITGA7, ITGAD, ITGB8, ITM2C, JAG1, JAKMIP2, JAM2, JUP, KANK2, KATNAL1, KBTBD11, KBTBD12, KCNAB2, KCND2, KCNE1, KCNF1, KCNJ15, KCNJ5, KCNN3, KCNN4, KCNQ2, KDM5D, KIF13A, KIF21A, KIFC3, KITLG, KLF12, KLHDC8A, KLHL35, KLRC2, KREMEN1, LAMB1, LAMB3, LAMC1, LANCL2, LARGE1, LASP1NB, LBH, LFNG, LGALS1, LGALS3, LILRA5, LILRB5, LIN7A, LIPC, LIPE, LIPG, LIPN, LLGL1, LMLN, LMNA, LMOD3, LMTK1, LONRF3, LPAR5, LRATD2, LRFN1, LRFN4, LRG1, LRIG1, LRP6, LRRC20, LRRC4, LSMEM1, LUZP2, LYVE1, M1AP, MACC1, MAG, MAGI3, MAMDC2, MAMLD1, MAOA, MAP3K20, MAP3K7CL, MAPK13, MARCO, MARVELD1, MATK, MCEMP1, MCF2L, MDFIC, MED12L, MEFV, MEGF6, MEI1, MELTF, MEST, METAP1D, METRNL, MGAM, MGST1, MICAL2, MICU3, MKI67, MLXIPL, MMP16, MMP19, MMP9, MMRN1, MOB3B, MOBP, MOG, MORC1, MRC1, MRPL38, MT1F, MT1G, MT1H, MT1M, MT3, MTERF2, MTFP1, MTUS1, MUC20, MVB12B, MXD1, MYO1G, MZB1, NAALADL2, NAV2, NAV3, NBL1, NCAN, NCEH1, NCS1, NDN, NDRG1, NEIL1, NES, NFIL3, NHLRC4, NIBAN2, NIPSNAP3B, NKAPL, NLGN4Y, NLRP12, NLRP4, NME1-NME2, NOL3, NPFFR1, NQO1, NQO2, NR3C2, NRG1, NRGN, NRROS, NSUN7, NT5DC2, NT5E, NTRK2, NUDT13, NUP210, NUPR1, NXN, OBSL1, OCIAD2, OPTN, OSBPL6, OXER1, P2RY1, P2RY12, P2RY13, P3H2, P4HA2, PAPSS2, PAQR7, PARD3B, PBK, PC, PCDH12, PCDH9, PCGF2, PCOLCE2, PCSK1N, PDE4D, PDE9A, PDGFB, PDGFRA, PDK4, PDLIM4, PDLIM7, PEBP4, PFKP, PGCKA1, PGM5, PHACTR3, PHGDH, PHYHIPL, PIGR, PIK3CB, PIM2, PIP5K1B, PIR, PKD2L1, PLCB1, PLCL1, PLD4, PLEC, PLEK2, PLEKHG2, PLEKHG4, PLEKHG5, PLIN5, PLK2, PLOD2, PLP1, PLP2, PLPP1, PLPP3, PLPP6, PLS3, PLVAP, PLXDC1, PLXNC1, PMP22, PNCK, PNMA5, PNRC2, PPARG, PPM1K, PPM1N, PPP1R14B, PPP1R9A, PRLR, PROC, PROK2, PRR7, PRRT1, PTGDS, PTGER2, PTN, PTPN22, PTPRG, PTX3, PYCR1, QPCT, RAB27A, RAB42, RAI14, RALA, RAMP2, RANBP17, RAPGEF3, RARRES1, RARRES2, RASA4, RASGEF1C, RASGRF1, RASL11B, RBP1, RECK, RFX2, RGL3, RGMB, RHEBL1, RIC3, RIN1, RNASE2, RND1, RNF122, RNF207, RNF43, ROBO3, RPH3A, RPH3AL, RPL17, RPS17, RPS4Y1, RTN1, RTTN, RUMY1, RUMY4, RXRA, S100A10, S100A12, S100A16, S100A4, S100A6, S100A8, S100A9, S1PR1, S1PR3, SALL1, SAMD12, SAP30, SATB1, SBNO2, SCAMP5, SCARF1, SCD5, SCN9A, SDC2, SDC3, SDC4, SDK1, SDS, SEC61G, SEMA3C, SEMA4A, SEMA6B, SEMA6D, SERINC2, SERPINB2, SERPINB8, SERPINE1, SESTD1, SFRP2, SFXN2, SGCE, SGMS2, SGSM1, SH3PXD2B, SHB, SHCBP1, SHD, SHE, SHISAL2A, SIDT1, SIGLEC14, SIGLEC5, SIGLEC8, SIPA1L1, SKP2, SLAMF9, SLC15A2, SLC16A10, SLC16A6, SLC16A7, SLC18B1, SLC22A15, SLC2A1, SLC2A10, SLC2A3, SLC35G2, SLC36A1, SLC38A6, SLC39A8, SLC43A3, SLC46A2, SLC48A1, SLC6A6, SLC7A11, SLC9A9, SLCO4A1, SLFN5, SMAD1, SMARCA1, SMO, SMOC1, SNTB1, SOCS3, SOX8, SPAG4, SPNS2, SPNS3, SPOCK3, SPP1, SSBP3, SSPN, ST14, STAG3, STAMBPL1, STK39, STON2, STS, SULT1B1, SULT1C4, SUSD3, SYDE1, SYN1, SYNDIG1, SYNE3, SYNPO2L, SYP, SYT6, SYTL3, TAL1, TBC1D2, TCAF2, TCEANC, TCN2, TDRD10, TDRD9, TENT5C, TEX9, TF, TFAP2E, TFPI, TGIF2, TGM2, THBD, THBS1, THRB, TIGD3, TIMP1, TK1, TLR3, TMCC2, TMEM100, TMEM119, TMEM140, TMEM156, TMEM158, TMEM238, TMEM25, TMEM44, TMEM45A, TMIGD2, TMOD1, TMSB4Y, TMT1B, TNC, TNF, TNFAIP6, TNFRSF13C, TNFRSF25, TNFRSF4, TNFSF14, TNFSF18, TNIK, TNS1, TOP1MT, TOP2A, TPD52, TPRG1, TPST1, TRDMT1, TREM1, TRIB2, TRIM73, TRPM3, TSHZ3, TSPAN7, TTN, TUBB4A, TUBB6, TVP23A, TXLNB, TXN, TYMS, UBASH3B, UBE2C, ULK3, UPP1, USP51, USP9Y, UST, UTY, VAV3, VCAM1, VCAN, VDR, VEGFA, VGF, VSTM1, VWA5A, WDR54, WHRN, WNT5A, WNT5B, ZDHHC19, ZDHHC20, ZFY, ZKSCAN7, ZNF112, ZNF133, ZNF334, ZNF385C, ZNF391, ZNF501, ZNF507, ZNF563, ZNF565, ZNF658, ZNF662, ZNF665, ZNF692, ZNF697, ZNF703, ZNF711, ZNF789, ZNF821, ZNF853, ZNG1E, ZSWIM3, ZXDA
Column: 40478_2024_1837_MOESM2_ESM.xlsx-Table_S6-Table_S6_List_of_differentially_expressed_genes_between_IDH-WT_and_IDH-Mut_tumors_per_BMD-TAM

Paper: PMC11328419 (part 1 of 2)
